Gene lists read by software from the paper's tables and supplementary files (Rummagene). Names were converted to human gene symbols, whatever the organism studied; row order is not kept.

Genes (10): ANKRD1, BDH1, BMAL1, CDKN1A, HMGCS2, MYOT, NPPA, PDK4, SERPINE1, SLC41A3
Column: 41598_2017_Article_4469.nxml--Gene
Caption: We surveyed the literature to identify the functional significance of these **1**  Function of top 10 genes up- or down-regulated in T1D associated with CVDUp-regulatedHMGCS2ANKRD1PDK4NPPASERPINE1Down-regulatedARNTLSLC41A3BDH1CDKN1AMYOT

Paper: PMC5496911
